Paper: PMC11839638
Gene lists read by software from the paper's tables and supplementary files (Rummagene). Names were converted to human gene symbols, whatever the organism studied; row order is not kept.

Column: DataSheet1.pdf-4-Lymph; DataSheet1.pdf-5-Spleen; DataSheet1.pdf-6-Lungs
Genes (18): VEGFA, IL5, CXCL9, IL17A, IL13, IL4, CCL5, CALCA, CXCL10, IL6, IL15, LIF, IL9, IL2, CCL2, IL10, IL3, IL7
